Paper: PMC8261504 (part 127 of 183)
Source: Rummagene, which extracts columns of genes from supplementary tables. Genes are given as human symbols even where the study used another organism, and not in the table's order.

Column: ADVS-8-2101458-s006.xlsx-S_Table_8_1_TCGA-Unnamed_133
Caption: Supporting Table 8.1  Click here for additional data file
Genes (880): ABL1, ABLIM1, ACACA, ACADVL, ACO2, ACSF2, ACSS1, ACTG1, ACTN4, ACTRT2, ACYP2, ADAM29, ADAT3, ADCY3, ADGRF4, ADM, ADORA2A, ADORA2B, AEBP1, AFAP1L2, AGFG1, AHI1, AHNAK, AKAP5, AKAP7, AKT1S1, ALDH6A1, ALG10, ALMS1, AMH, ANAPC1, ANAPC4, ANGPT1, ANKRD17, ANKRD37, ANXA7, AOX1, AP1G2, AP1S2, AP3M2, AP3S1, APBB2, APLP2, AQP3, ARAP3, ARCN1, ARFGAP3, ARHGAP25, ARHGAP4, ARHGAP5, ARHGEF40, ARL2, ARL6IP1, ART1, ASF1A, ASH2L, ASPH, ATF3, ATP1A1, ATP2B4, ATP4B, ATP5F1C, ATP6V0D1, ATP6V1B2, AUTS2, AVPR1A, AXL, AZIN1, BAALC, BAMBI, BAX, BBLN, BBS12, BBX, BCL11A, BCL11B, BCL2L2, BEND7, BHLHE40, BICD1, BID, BLM, BMP8B, BMPER, BNIP3, BORCS8, BPHL, BSCL2, BTBD7, BTRC, BUB1, C11orf21, C1QB, C20orf204, C3orf18, C5AR1, CA9, CABIN1, CABP2, CACNA1A, CACNA1I, CACNG2, CAMK2D, CAMKK2, CAPN7, CAPRIN2, CASP6, CASP9, CBL, CCDC6, CCDC62, CCDC80, CCDC93, CCER1, CCK, CCL22, CCL7, CCN1, CCNE1, CCNE2, CCNG2, CCNH, CCNL1, CCSAP, CCT6A, CCZ1, CD151, CD1E, CD24, CD36, CD3D, CD70, CDC20, CDC27, CDC42BPA, CDC42EP1, CDC42EP3, CDCA7, CDH19, CDK1, CDK2, CDKN3, CDT1, CELA2A, CELF2, CEP68, CEP70, CEP78, CES3, CETN3, CFAP73, CFI, CGREF1, CHAF1A, CHCHD10, CHRNA3, CHRNA9, CISD3, CKMT1B, CLCN6, CLDN11, CLDN4, CLDN5, CLDN8, CLEC2B, CLEC7A, CMPK2, CMYA5, CNGB1, CNOT1, CNOT6L, CNTNAP3B, COBLL1, COL1A1, COL27A1, COL3A1, COL4A1, COL5A2, COMMD3, COMT, COPG2, CPNE3, CPSF2, CPT1B, CR2, CRABP1, CRCP, CRIPT, CRP, CRYAB, CRYGA, CSAD, CSE1L, CSF3R, CSNK1A1, CTDP1, CTH, CTNNBIP1, CTSB, CTTN, CUEDC2, CXCL9, CYB561D2, CYB5A, CYTIP, DAAM2, DAB2, DAB2IP, DAXX, DAZAP2, DBN1, DCAF12, DCK, DCTD, DCTN1, DDB2, DDR1, DDX39A, DDX60L, DENND11, DENND4C, DERL1, DESI2, DGKD, DIAPH1, DIMT1, DLGAP5, DNAH8, DNAJB13, DNAJC9, DNPH1, DOP1B, DPY19L4, DRG1, DSCC1, DSG2, DST, DTL, DTX4, DUS2, DUSP14, DYNLT4, E2F1, E2F5, E2F8, ECE1, EDARADD, EGLN1, EIF5A2, ELAVL4, ELK3, ELL, EMC9, EMILIN2, EML4, ENPP2, EPB41L3, EPB42, EPC1, EPHA2, EPHA7, EPN3, EPS8, ERCC6L2, ESPL1, ESRP2, ETHE1, ETNK1, EVA1A, EVPL, EXT1, F10, FADS2, FAM111A, FAM131B, FAM185A, FARSA, FAS, FASN, FAXDC2, FBLN5, FBXO33, FBXW2, FCER1A, FCER2, FCGR2A, FDX1, FEN1, FFAR2, FFAR4, FGB, FGD6, FGF12, FGF22, FGF3, FGF6, FGF8, FGFR2, FGG, FMN2, FOLR3, FOXO1, FOXS1, FRG1, FRZB, FTL, FZD6, FZD9, G2E3, GAA, GABRR2, GAD1, GAL3ST1, GAS7, GCH1, GCN1, GCNT1, GDF3, GGH, GGT1, GHR, GJB5, GLG1, GLO1, GLS2, GM2A, GNAI1, GNAO1, GNAQ, GNB3, GNPDA1, GPCPD1, GPHB5, GPR132, GPSM2, GRIA3, GRM7, GSAP, GSG1, GSN, GSPT1, GSPT2, GSTM3, GTF2H2, GZMA, GZMB, H2BC1, H2BC12, H3C2, H3C6, HADHA, HCN1, HEATR1, HEG1, HES1, HIKESHI, HJURP, HLA-E, HLA-F, HMGA2, HMX1, HNRNPA1, HNRNPH1, HOOK3, HOXA9, HOXB8, HRAS, HS3ST2, HSD17B6, HSPB8, HTR2B, HYCC2, ID1, ID2, IFNAR2, IFT56, IGF2BP2, IGF2R, IGFBP4, IKBIP, IKZF3, IL11, IL17D, IL17RC, IL1A, IL2RA, IL4R, INCENP, INHBA, IPO8, IQCF5, IRAK1, IRF6, IRX3, ISG15, ITGA4, ITGA5, ITGB4, ITIH3, ITIH5, ITPR3, JCHAIN, JPH1, JUND, KBTBD11, KCNA6, KCNG1, KCNIP1, KCNK7, KCTD12, KDELR3, KDM5A, KIF15, KIF23, KITLG, KLC3, KLF6, KLF9, KLHDC3, KLHL18, KMT5C, KNG1, KRT20, KRTAP4-1, L3MBTL1, L3MBTL2, L3MBTL4, LAPTM5, LAS1L, LCAT, LCN2, LCP2, LDB3, LEF1, LGALS3BP, LIG1, LIPE, LMCD1, LMO3, LMO4, LNPK, LOXL1, LPIN3, LRIG1, LRP1, LRRC49, LRRC8A, LSM14A, LST1, MAFB, MAGEB16, MANSC1, MAP3K1, MAPK6, MAPK9, MAPT, MARCO, MBL2, MCAM, MCC, MCM2, MEIS1, MEIS2, MESP1, METTL21A, MGST2, MIEN1, MKI67, MOGS, MPDU1, MPP1, MRPL19, MRPL28, MRPL37, MRPS11, MRPS33, MRPS7, MSX1, MT1F, MT1HL1, MTMR9, MUC6, MX2, MXD4, MYO19, MYO1B, MZT1, N4BP1, NAP1L3, NAPRT, NAV3, NCAM1, NCAPD2, NCAPG2, NCKIPSD, NDUFAF8, NDUFB5, NDUFC2, NDUFS4, NDUFV1, NEK2, NFKB1, NHLH2, NID1, NIT1, NNMT, NOCT, NOL4L, NOMO1, NOP56, NPNT, NR0B2, NR1H2, NR2F1, NR2F2, NR4A2, NREP, NRP2, NT5DC3, NUDT15, NUP107, NUP50, NUP85, NUP98, NUPR1, NVL, OAZ1, OBP2A, OBSL1, ODC1, OGG1, OLFML1, OLR1, ONECUT2, OPRD1, OPRK1, OR6B1, OR6F1, OR7C1, OR8B8, ORC1, ORMDL2, OVOL2, OXA1L, P2RY6, P4HA2, PAG1, PAICS, PAK6, PARP12, PARP16, PBRM1, PCBP1, PCF11, PCNT, PDE4D, PDE6D, PDK1, PDK4, PECAM1, PFKFB1, PFN1, PHF20, PHF5A, PHF8, PHGDH, PI4K2A, PIGG, PIGM, PIGS, PIK3R1, PIK3R2, PIK3R3, PIK3R5, PIN1, PLAAT3, PLAG1, PLAGL2, PLAU, PLCB2, PLCB3, PLCD1, PLEKHF2, PLG, PLIN3, PLOD3, PNP, PNRC1, POLR2J, POLR3G, POLR3H, PON2, POU3F4, PPARD, PPAT, PPIL1, PPM1H, PPP1R14A, PPP1R16B, PPP1R9A, PPP2R5C, PPP2R5D, PPP3CA, PPP3CB, PPP4C, PPP4R2, PPY, PRC1, PRDX2, PRELP, PRKACB, PRKAG2, PRKCA, PRKD3, PROM1, PROX1, PRPF38A, PRSS58, PSMA4, PSMA5, PSMB3, PSMB4, PSMD4, PSMD8, PSME2, PSPH, PTGER3, PTGR2, PTK2, PTPN4, PTPRJ, PTPRS, RAB11A, RAB11FIP1, RAB3B, RAB42, RAB5A, RAC2, RACGAP1, RAD54L, RAMP2, RANGAP1, RAPGEF2, RASL11B, RBL1, RBM33, RBM5, RCBTB2, RECK, REEP1, RET, RFC5, RFTN1, RGCC, RGMB, RGS2, RHOD, RIPK1, RMND5B, RNASEL, RNF125, RNF167, ROCK1, ROR2, RORC, RPA1, RPL11, RPS17, RPS19, RPS20, RRM2, RTRAF, RUVBL1, RXFP3, RYBP, S100A8, SACM1L, SAMD9, SASH1, SAT1, SBK1, SCARA5, SCD, SCLT1, SDC2, SDC3, SEC16A, SEC61A1, SELENBP1, SELENOP, SEMA3C, SEMA3F, SEPHS2, SERINC5, SERPINA5, SERPING1, SF3B2, SFN, SFXN3, SGK3, SGO2, SGSH, SH3GL3, SHC1, SHROOM3, SIKE1, SIPA1L2, SLC12A4, SLC1A4, SLC20A1, SLC23A2, SLC24A3, SLC29A1, SLC38A10, SLC3A2, SLC45A1, SLC4A2, SLC66A3, SLC7A5, SLC7A8, SLC9A6, SLPI, SMAP2, SNIP1, SNRNP70, SNRPB, SNRPE, SNX3, SOCS1, SOD1, SOD3, SORD, SOX9, SPATA13, SPATA24, SPC25, SPG7, SPHK1, SPIN3, SPP1, SPRY2, SRC, SRP19, SRPX, SRRM2, SRSF12, SSR1, SSRP1, ST3GAL4, STK17B, STK39, STON1, STYK1, SULT1A1, SUN1, SUSD4, SYNC, SYNE3, SYT12, TAAR5, TACC3, TADA1, TADA3, TALDO1, TANK, TATDN1, TBC1D31, TBC1D9, TBCB, TCEA1, TCF7L2, TCHP, TCTA, TEKT1, TELO2, TENT4B, TERT, TFAP4, TFRC, TIMM17A, TIMM50, TK1, TLR5, TM2D1, TMED8, TMEM167B, TMEM184C, TMEM65, TMEM87A, TMX4, TNF, TNFRSF10B, TNFRSF21, TNFSF10, TNIK, TNNC1, TNNI3, TNPO1, TNRC6B, TOM1, TOP2A, TOP2B, TOPBP1, TPD52, TPPP, TPSB2, TRAK1, TRAPPC2, TREM1, TRERF1, TRIB3, TRIP10, TROAP, TRPS1, TSLP, TSPAN8, TSPO, TSR3, TTC29, TTC7A, TUBA1C, TUBG1, TUFM, TUFT1, TULP2, TXNIP, TXNL4A, TXNRD3, UBAP2L, UGGT1, UIMC1, UNC5B, UPF3A, UQCRB, UQCRC2, UQCRFS1, UROS, UTP3, VAPB, VCAM1, VDR, VEGFD, VGLL4, VPS72, VWA5A, WAC, WDR26, WDR4, WHAMM, WNT7B, WNT8B, WRAP73, WWTR1, YIF1A, YME1L1, YWHAG, YWHAZ, ZBTB17, ZBTB7B, ZBTB8A, ZC2HC1A, ZC3H13, ZDHHC17, ZDHHC9, ZEB1, ZFAND6, ZFP91, ZFPM2, ZHX2, ZNF117, ZNF195, ZNF264, ZNF274, ZNF354C, ZNF510, ZNF641, ZNF664, ZSCAN18, ZYX, ZZZ3

Column: ADVS-8-2101458-s006.xlsx-S_Table_8_1_TCGA-Unnamed_134
Caption: Supporting Table 8.1  Click here for additional data file
Genes (869): AATF, ABCA3, ABCB4, ABCC5, ABCE1, ACADM, ACE2, ACER2, ACOT7, ACOX1, ACP5, ACSF2, ACSL1, ACTB, ACTG1, ACTL6A, ACTN4, ADAR, ADAT1, ADCYAP1, ADGRA2, AGL, AGTR2, AHNAK2, AHR, AK3, AKT1S1, ALCAM, ALDH3B1, AMACR, ANAPC5, ANG, ANK1, ANKRD33B, ANTXR2, ANXA1, AP1M1, AP2A1, APBB2, APMAP, APRT, AQP9, ARAP3, AREL1, ARHGDIA, ARHGEF10, ARID5B, ARK2N, ARMC7, ARMCX3, ARMCX6, ARNT2, ARPC2, ARSF, ART1, ASIP, ATF7IP, ATM, ATP5F1D, ATP5PO, AUH, AVPR2, B4GALT1, BACH1, BAIAP2, BAZ1A, BBC3, BCHE, BCL11B, BCL2, BCL2L2, BDH1, BECN1, BID, BIRC3, BLNK, BLVRB, BLZF1, BMP2K, BPHL, BRAF, BRD8, BTBD3, BTC, BTN3A2, BUB1, BUB3, C2, C6orf62, CAB39, CABP4, CALB1, CAMK1D, CANX, CAPN2, CAPN5, CARM1, CAV1, CBFB, CBL, CBLB, CBS, CCL5, CCN2, CCNB1, CCNB2, CCNI, CCNT1, CCT3, CCT4, CD180, CD1E, CD200R1, CD244, CD27, CD28, CD2AP, CD4, CD40, CD84, CDC20, CDC27, CDC42EP3, CDC7, CDCA2, CDH8, CDK2, CDK5R1, CDK6, CDKN2C, CDKN3, CDON, CEACAM1, CEBPZ, CENPA, CENPF, CENPK, CENPM, CEP126, CFH, CIART, CLDN9, CLEC4A, CLEC6A, CLEC7A, CLSPN, CMPK2, CNKSR2, CNPPD1, COCH, COL12A1, COL1A2, COL4A1, COL6A1, COMMD5, CORO1B, COTL1, COX10, COX7A1, CP, CPA3, CRABP2, CRIPT, CRISPLD2, CRY1, CSE1L, CSF3R, CSHL1, CSTA, CTHRC1, CTPS1, CTSB, CTSC, CTSK, CTSZ, CXCL1, CXCL10, CXCL12, CXCR2, CYBRD1, CYC1, CYP1B1, CYP4B1, DAB2, DACH1, DAPK2, DCAF7, DCN, DCTN6, DDAH1, DDIT4, DDX39A, DDX6, DEFB130A, DGKE, DHX16, DIABLO, DIAPH3, DIRAS3, DISP1, DKKL1, DLG5, DLGAP5, DNAAF2, DNAJC2, DND1, DOC2B, DOK5, DONSON, DPYD, DRAP1, DSCAM, DSG2, DUSP11, DYRK4, E2F1, ECHDC3, ECHS1, EDN1, EDN2, EFEMP2, EFHD1, EFNB1, EIF2AK2, EIF3H, EIF4B, ELAVL2, ELK1, ELOC, EMG1, ENG, ENO1, ENPP1, ENTREP1, EPCAM, EPHA4, EPHX1, EPOR, EPS8, ERAL1, ERBB3, ERFE, ERI2, ESD, ESRP2, ETFB, ETNK1, ETV4, EVI2A, EXOSC1, EXOSC2, F11R, F2RL2, F9, FAH, FAM114A2, FAM135A, FAM178B, FAM216A, FANCD2, FBN1, FBXL8, FBXO31, FBXO42, FBXO5, FERMT2, FGF2, FGF23, FGF4, FGFR1, FGFR2, FHL3, FITM2, FLCN, FLG, FLNA, FLT1, FMO3, FMR1, FOS, FOXA2, FOXJ1, FOXL2, FOXO3, FRMD4B, FST, FXR1, FXYD3, FYN, GALC, GALE, GATD3, GBE1, GBP3, GGCX, GGT1, GJA4, GK, GLDC, GLOD4, GLRX, GML, GNA14, GNAI2, GNG3, GPC4, GPR45, GPRC5B, GPRC5C, GRIN1, GRSF1, GSTA4, GSTM4, GTF2E1, GTF2H1, GTF3C5, GYPA, H2BC9, H3C11, HADHB, HAMP, HCAR2, HDAC4, HDGF, HELLS, HERC1, HIPK1, HJURP, HMGCS2, HMGN1, HMGN3, HNRNPL, HOXA10, HOXB6, HOXD4, HPN, HS3ST3B1, HSP90AA1, HSP90AB1, HSPA14, HSPA4L, HSPE1, HYAL2, ICAM1, IDH3A, IDUA, IFI6, IFIT3, IFNGR1, IFRD1, IFT20, IGF1, IGF1R, IGF2BP3, IGFBP5, IL17RA, IL22RA1, IMP4, INHBB, INHBE, INSIG1, IQGAP3, IRAK2, IREB2, ISCA1, ISYNA1, ITGA3, ITGAV, ITGB2, ITGB5, ITIH4, ITM2B, ITPKB, ITPKC, JAG1, JARID2, JRK, JUND, KCNA1, KCNIP1, KCTD5, KIF11, KIF14, KIF20B, KIF22, KIF23, KIF3C, KIF5C, KIFAP3, KLF9, KLHDC1, KLHL22, KLHL28, KLK6, KLRC3, KNTC1, KPNA5, KPNB1, KRCC1, KRT13, KRT7, KRTAP5-2, LAMA5, LAX1, LGALS9, LGI1, LGMN, LGR5, LHFPL2, LHX9, LITAF, LMNA, LOC728392, LPIN1, LST1, LTBP1, LTC4S, LYN, LYPD1, MAD2L1, MAGEA4, MAGI2, MALT1, MAOA, MAP1LC3A, MAP2, MAPK10, MAPK8IP1, MAPRE2, MARK1, MARK4, MAZ, MCAM, MCM2, MCUB, MEAK7, MECP2, MED6, MEX3C, MFAP4, MIA2, MICA, MINPP1, MKLN1, MKNK1, MKNK2, MKRN2, MMP13, MNAT1, MOGAT2, MRPL20, MRPL42, MRPS27, MSI2, MT2A, MTAP, MTERF1, MTMR4, MUC13, MUC7, MVK, MYCN, MYH14, MYO10, MYO5A, NACC2, NAP1L1, NAPSA, NARF, NCBP2, NCK1, NCOA3, NDUFA5, NDUFB2, NDUFB7, NDUFS1, NDUFV3, NECAP1, NECTIN1, NEIL3, NES, NFIX, NHLH1, NIBAN2, NLN, NMI, NMNAT2, NMRAL1, NOL6, NOTCH2, NOTCH3, NOTCH4, NPIPB3, NPM1, NPNT, NR1D2, NR2F2, NR4A1, NRSN1, NTRK2, NUAK1, NUCLEOLIN, NUP214, NUPR1, OCLN, OGFR, OLFML2B, ONECUT3, OPHN1, OPRM1, OR10A3, OR2F2, OR2M5, OR51B5, OR9A2, OR9Q2, OSTF1, P2RY11, PABPC1, PAFAH2, PAIP1, PANK3, PARG, PARP10, PARP12, PARP4, PARP6, PAX6, PBRM1, PC, PCBD1, PCGF3, PCYT1B, PDAP1, PDE1C, PDE4B, PDE4DIP, PDGFC, PDK3, PDPN, PDS5B, PDYN, PEF1, PELI1, PEX7, PFDN2, PFKFB2, PFN1, PFN2, PGRMC2, PHACTR1, PHAX, PHKA2, PI4K2B, PICK1, PIERCE1, PIK3C2B, PIK3R1, PILRA, PIR, PKN2, PKNOX1, PLA2G7, PLAAT4, PLCB3, PLCB4, PLCG2, PLEC, PLEK, PLSCR1, PMAIP1, PMEPA1, PNN, POLD4, POLQ, POLR2J3, POMZP3, PPARG, PPIL1, PPP1R3D, PPP1R7, PPP2CB, PPT1, PRC1, PREX2, PRKAA2, PRKAB2, PRKACA, PRKACB, PRKD3, PRPF31, PRRX1, PSAT1, PSEN1, PSG11, PSMA1, PSMA5, PSMB4, PSMB5, PSMB8, PSMB9, PSMD5, PSMD6, PSMD7, PSMD9, PTGS2, PTK6, PTPRCAP, PTPRO, PYGB, PYGL, PYM1, QDPR, QKI, RAB2B, RAB38, RAB40B, RAD18, RAD23A, RAD23B, RAD51AP1, RAF1, RASL12, RB1, RBM24, RBM34, RBM7, RDH5, REEP3, RFX1, RFX7, RFXANK, RGS2, RHBDF2, RHBDL3, RHOBTB3, RIMS1, RIOX1, RLF, RNASE1, RNF11, RNF139, RNF213, RNF4, RNH1, ROBO3, RPL32, RPL36A, RPS18, RPS2, RPS20, RPS27A, RPS6KA4, RRAS, RRM1, RSAD2, RSPH3, RUNDC3A, RUNX2, RUVBL1, RYBP, S100A11, S100A6, S100A8, SARAF, SASH1, SAT1, SBDS, SCARA3, SCG5, SCGB2A2, SCN9A, SEC24D, SELENOO, SELENOW, SEMA4B, SENP8, SERINC3, SERINC5, SERPINB2, SERPINI1, SERTAD2, SESTD1, SF3B2, SFMBT1, SFRP2, SFT2D3, SH3BGRL3, SH3GL2, SH3RF2, SIAH2, SIL1, SKAP2, SLAMF7, SLC12A5, SLC12A8, SLC1A1, SLC1A4, SLC22A23, SLC24A2, SLC24A3, SLC25A1, SLC25A12, SLC26A2, SLC26A6, SLC27A2, SLC2A5, SLC37A4, SLC38A10, SLC38A12, SLC39A14, SLC40A1, SLC41A2, SLC52A2, SLC5A3, SLC9A8, SLITRK4, SMC2, SMCO3, SMCO4, SMIM14, SMURF2, SNAP23, SNAPC4, SNRPA, SNTA1, SORBS1, SOX2, SOX8, SPACA7, SPARCL1, SPDL1, SPEG, SPG21, SPIN1, SPMIP4, SPTBN1, SPTSSA, SRD5A1, SRPK1, SRSF1, SRSF5, SST, SSTR2, SSX2IP, ST13, ST6GAL1, ST8SIA4, STIL, STIP1, STK26, STOM, STX17, SUCLG1, SUGP2, SULF1, SULT1A3, SUPT4H1, SUSD1, SUZ12, SVIL, SYNCRIP, TAAR2, TACC3, TAF9B, TAGLN, TALDO1, TAOK1, TASOR2, TBCE, TBK1, TBL1XR1, TCEAL9, TCF3, TCF7, TCF7L1, TCN1, TECPR2, TESK2, TFB2M, TFRC, TGFB1I1, TGFBR2, THRSP, TICAM1, TIMM10B, TIPARP, TIPE2, TKT, TLL1, TMBIM6, TMCC1, TMED2, TMEFF1, TMEM109, TMEM132E, TMEM164, TMEM175, TMEM185A, TMEM201, TMEM209, TMEM256, TMEM39A, TMEM41B, TMPO, TNC, TNFRSF12A, TNFRSF1A, TNFRSF21, TNFSF11, TNIP1, TOB1, TOPBP1, TPBG, TPD52, TPM2, TRIB2, TRIM26, TSC22D2, TSPO, TSPYL4, TTLL7, TUBA4A, TXN, UAP1, UBA2, UBA52, UBB, UBE2G1, UBE2N, UBE4B, UCK2, ULK1, UNC93B1, UQCC5, UQCRC2, UROS, VAMP8, VASP, VAV3, VCAN, VDAC1, VDAC3, VEGFC, VPS37A, VSIG4, VWA5A, VWF, WARS1, WDHD1, WDR83OS, WDR86, WNK1, WNT7A, WSB1, ZBED6, ZBTB10, ZCCHC24, ZFAND5, ZFP42, ZFY, ZFYVE27, ZMPSTE24, ZNF142, ZNF165, ZNF449, ZNF8, ZNF831, ZSCAN12

Column: ADVS-8-2101458-s006.xlsx-S_Table_8_1_TCGA-Unnamed_135
Caption: Supporting Table 8.1  Click here for additional data file
Genes (857): AAAS, ABCA12, ABCC5, ABCE1, ABLIM1, ACAT2, ACKR5, ACSBG1, ACSL1, ACSL6, ACTA2, ACTC1, ACVR1B, ADA, ADAMTSL4, ADGRL2, ADM, ADNP2, ADORA2B, ADTRP, AFF4, AIRIM, AKAP13, AKT3, ALAS2, ALDH5A1, ALDH7A1, ALG3, AMD1, ANAPC7, ANGPTL2, ANK3, ANXA3, AOX1, APOBEC2, APOC1, APOM, AQP3, ARFIP2, ARGLU1, ARHGAP36, ARHGAP5, ARHGAP6, ARHGEF12, ARHGEF18, ARHGEF7, ARHGEF9, ARID2, ARID3B, ARL4C, ARL6IP6, ARMC6, ARMC8, ASGR1, ASPSCR1, ATOSB, ATP5F1C, ATP6V0D1, ATP6V1F, ATP8A1, ATXN2, ATXN7L1, AUH, AVPR1B, B4GALT4, BACE2, BAMBI, BASP1, BAX, BCKDHB, BCL10, BDH1, BHLHA15, BLNK, BLVRB, BMP1, BMP7, BNIP2, BOP1, BST2, C1QB, C2orf69, CACNA1I, CACNA1S, CACNG3, CALM1, CALR, CAMSAP2, CAPG, CAPN2, CAPZB, CARD19, CASP8AP2, CAVIN1, CBL, CBX5, CCDC59, CCK, CCL2, CCNB2, CCT3, CCT8, CD163, CD200, CD24, CD247, CD248, CD2AP, CD44, CD46, CD69, CD9, CDC123, CDC23, CDC34, CDC42, CDC42EP3, CDC45, CDC6, CDC7, CDH1, CDK1, CDK17, CDKN1C, CDO1, CDS1, CEBPB, CEBPZ, CENPQ, CENPW, CEP350, CFAP91, CFB, CHCHD3, CHCHD7, CHEK2, CHI3L2, CHML, CHRDL2, CHRNA7, CIAO1, CISH, CIT, CLCA2, CLCN4, CLDN1, CLEC4E, CLMP, CLN6, CLSTN3, CLU, CNIH1, CNRIP1, COL13A1, COL1A1, COL3A1, COL4A5, COL6A3, COL9A2, COLEC12, COQ7, COQ9, COX10, COX19, COX7B, CPNE8, CPT1A, CRAT, CRLF1, CRTC3, CSF1R, CSNK1D, CST7, CTNNA1, CUX1, CX3CR1, CXCL12, CXCL13, CXCL6, CXCR2, CYBA, CYP26B1, CYP27B1, CZIB, DAZAP1, DCAF1, DCK, DDB2, DDX21, DEGS1, DEK, DENND2D, DENND4A, DEPDC1, DHCR24, DHX29, DICER1, DKK3, DOHH, DOK6, DOP1B, DPF2, DPM1, DPP4, DSC3, DTYMK, DUSP6, DUT, DYNC1LI2, DZIP3, E2F1, ECM2, ECPAS, ECT2, EDA, EED, EEF1A2, EGLN3, EHF, EHHADH, EIF1, EIF3G, EIF4A3, EIF4B, EIF4E2, ELF4, ELMO1, ELN, ELOVL6, EML2, EMP1, EMP3, ENG, ENO1, ENO2, ENSA, EPB41L3, EPHA2, EPS15, ERCC2, ERCC6L, ERG, ESAM, ETHE1, ETS2, EVL, EXO1, FABP4, FAM162A, FAM167A, FANCF, FANCI, FAP, FAT2, FBLN1, FBXO2, FCHO1, FCN1, FGF13, FGF5, FGFR3, FGFR4, FGGY, FGL1, FLRT2, FNDC3B, FOSL1, FOXD4, FRMPD4, FRY, FSTL1, FTO, FUCA1, FUCA2, FXYD3, FXYD6, G6PC2, GABARAPL1, GABRD, GALE, GALNT12, GALR2, GCKR, GDAP1, GGH, GGT1, GH1, GHRL, GJA1, GLDC, GLP2R, GLUL, GMPR, GNAI3, GNAS, GNG13, GNG4, GOLPH3, GON4L, GPC3, GPR137B, GPR160, GPRASP1, GREM1, GRIN2A, GRIP2, GSDMA, GSE1, GSTO2, GTF3C4, GTSE1, GYPC, H2AC4, H2BC11, H2BC12, H2BC17, H3C2, H3C8, H4C13, H4C8, HAUS6, HBA1, HBZ, HCRT, HDC, HDLBP, HEATR1, HEG1, HELZ2, HERC5, HERPUD1, HEY1, HGD, HIBCH, HIF1A, HIP1R, HIRA, HK2, HK3, HLA-DRA, HMGB3, HNF4A, HNMT, HOXA9, HOXB3, HOXB7, HP1BP3, HPGDS, HPS1, HPSE, HSPA1A, HSPB8, HSPH1, ICAM1, ICMT, ID2, IDE, IFI16, IFI44, IFIT2, IFNG, IFRD1, IFTAP, IGF1, IGFBP2, IGSF3, IL11, IL11RA, IL12RB2, IL13, IL17RB, IL20RA, IL21R, IL4R, IL6R, INHBA, INSIG2, INSR, INSYN2B, INTS6, IPO5, IQGAP1, IRAG2, IRF1, IRF4, IRF6, IRX3, ISOC1, ITGB1BP1, ITGB2, ITGB5, ITIH5, KANK3, KAT2A, KAT6B, KAT7, KBTBD8, KCNA2, KCNH4, KCTD11, KHSRP, KIF14, KIF20B, KIF22, KIF4A, KLF10, KLF6, KLF9, KLHDC10, KLHDC8A, KLHL2, KLHL20, KLK13, KLK6, KPNB1, KRT6A, KRT7, KRT8, LACC1, LARP4B, LARP6, LBH, LBP, LDAF1, LDHA, LENG8, LGALS1, LHFPL2, LIF, LILRA2, LIMCH1, LITAF, LMNB1, LONP2, LPP, LRP5, LRP8, LRRC14, LRRC59, LRRK1, LSAMP, LUC7L2, MACIR, MAD2L1, MAOB, MAP1A, MAP1B, MAP1LC3B, MAP2K1, MAP4, MAPKAPK3, MATK, MCF2L, MCM5, MCM6, MCM7, MED11, MGAT1, MICALL2, MIMS2, MITF, MLXIP, MMP14, MMP9, MND1, MNS1, MOSPD1, MPG, MRC1, MRGPRE, MROH2A, MRPL20, MRPL33, MRPS18A, MRPS33, MT-CO2, MT2A, MUC8, MYL2, MYO1B, MYO1E, NAA20, NAGA, NAV2, NBAS, NBEAL2, NCK2, NCLN, NDUFA3, NDUFB1, NDUFS3, NDUFV1, NDUFV2, NEDD8, NEO1, NETO2, NFIA, NFIB, NID1, NLN, NLRP2, NMI, NMNAT1, NMT2, NNT, NOL3, NOTCH4, NOX1, NQO2, NR2F2, NRP1, NSUN6, NTN1, NTNG1, NUBP2, NUP107, NUP35, NUP58, NYAP1, OGFOD2, OLA1, OR11A1, OR2A14, OR2Y1, OR8D2, ORC4, OSGIN1, OTUD3, P4HA1, PAICS, PALLD, PARP14, PARP8, PAX5, PAX8, PBK, PCDH12, PCDHB12, PCYT1A, PDGFA, PDGFC, PDGFRB, PDK1, PDLIM4, PDS5B, PDXDC1, PDZK1, PFKFB3, PFKP, PGK2, PGRMC1, PHF1, PHLPP1, PIF1, PIGV, PIK3CG, PIK3R3, PINK1, PIR, PLA2G7, PLAGL2, PLCB4, PLCD1, PLD3, PLEKHA3, PLP1, PLPP3, PMCH, PNPO, POLB, POLD4, POLG, POLR1A, POP4, PPA1, PPP1R13L, PPT2, PRDX4, PRKACB, PRKCA, PRKCB, PRLH, PROC, PRPF3, PRPF40A, PRR15, PRRC2C, PSMA1, PSMA2, PSMA3, PSMA6, PSMB5, PSMB6, PSMB9, PSMD10, PSMD8, PSMG1, PSTPIP2, PTBP3, PTCH1, PTN, PTPN20, PTPN9, PTTG1IP, PXMP2, PXN, QDPR, R3HDM1, RAB13, RAB17, RAB18, RAB27A, RAB3C, RAC2, RACGAP1, RAD1, RAD18, RAD21, RAMP1, RAMP2, RANBP1, RANBP6, RAP1GAP2, RASA1, RASA4, RBBP4, RBM3, RBP1, RCAN1, RCAN2, RCHY1, RCSD1, REL, REXO2, RFC2, RFC4, RFPL3, RGL1, RGS1, RGSL1, RHOBTB3, RHOG, RNF167, RNF6, RNF7, RORC, ROS1, RP2, RPL13A, RPL18, RPL6, RPLP2, RPP40, RPS19, RPS21, RRAGC, RRAS2, RRP1B, RRP8, RSF1, RUNDC3B, RXRB, S100A13, S100A7, SAMD5, SAMD9, SDC3, SEC62, SELENOP, SEMA4G, SEPHS2, SERPINB5, SERPINB6, SERPINE1, SERPINF2, SESN2, SET, SF3A1, SF3B6, SH3BGRL2, SH3BP4, SHE, SHISA5, SHPK, SHTN1, SIAH2, SIRT6, SKAP2, SLC16A1, SLC1A4, SLC25A12, SLC25A36, SLC25A40, SLC30A6, SLC32A1, SLC37A3, SLC39A6, SLC44A5, SLC4A4, SLC6A2, SLC9A3, SLIT3, SMAP1, SMARCA2, SMARCC1, SMARCD2, SMARCD3, SMC1A, SMC4, SMPD3, SNAI1, SNCAIP, SNRPA1, SNX16, SNX2, SNX9, SON, SOX6, SPARC, SPAST, SPATA33, SPCS2, SPINK1, SPINK2, SPRY2, SPRY4, SPTAN1, SRC, SRD5A1, ST14, ST3GAL5, ST6GALNAC4, ST6GALNAC5, STAG2, STAT3, STK39, STMN1, STMN3, STOX2, STX16, STX3, SULT1C2, SUPT5H, SUPT6H, SVIL, SYAP1, SYNE4, SYNGR1, SYNPO, TACC2, TACR1, TAF1B, TAF4, TBL2, TCEA1, TCF12, TEDC2, TENM4, TFAM, TFAP2A, TGDS, TGFB1I1, TGFBR2, TGIF1, TGM2, TGM3, TH, THBS4, THEMIS, THOP1, THRA, THUMPD1, TICAM1, TIMM13, TIMM22, TIMP3, TJP1, TK1, TLE2, TLE4, TLL1, TLL2, TMEM176B, TMEM40, TMEM45A, TMEM67, TMEM8B, TMT1A, TNFRSF10A, TNFRSF21, TNNI2, TNPO1, TNXB, TOB2, TOMM20, TOMM40, TOP1MT, TP53, TPGS2, TPST1, TRAF2, TRIM31, TRIM34, TRIM36, TRMT10B, TRMT6, TSC1, TSPAN5, TSSC4, TTC39B, TTF1, TTLL3, TTLL9, TUBA1C, TUBB6, TULP3, TXNDC17, TXNL4A, TYR, UBAC1, UBE2D1, UBE2U, UBE3A, UBFD1, UBL3, UBN1, UCK2, UCP2, UGGT1, UQCRC1, USP44, USP9X, USPL1, VDR, VEGFA, VGLL4, VRK1, VXN, WDR73, WIPF1, WNT3A, WNT4, WNT8A, XYLB, YWHAZ, ZDHHC11, ZDHHC17, ZEB2, ZNF195, ZNF211, ZNF250, ZNF317, ZNF35, ZNF410, ZNF608, ZNF623, ZSWIM1

Column: ADVS-8-2101458-s006.xlsx-S_Table_8_1_TCGA-Unnamed_136
Caption: Supporting Table 8.1  Click here for additional data file
Genes (848): AASS, ABCA12, ACAA1, ACBD3, ACER3, ACO2, ACSL1, ACSL3, ACSS1, ACTN4, ACVR1, ACYP1, ADAMTS16, ADAMTS3, ADCY5, ADCY6, ADCY7, ADGRG3, ADK, ADNP, ADORA1, ADRA2A, ADSS2, AGFG1, AGK, AGPAT5, AIDA, AIG1, AKAP9, AKR1C3, ALDH1A3, ALDH1B1, ALOX5, AMER2, ANAPC11, ANG, ANK3, ANKFY1, ANKRD18A, ANKRD29, ANKRD39, AP2A2, APBB1IP, APLP2, APOB, APOE, APP, AQP8, ARAF, ARAP2, ARG2, ARHGAP11A, ARHGAP26, ARHGAP4, ARHGEF5, ARHGEF7, ARID5A, ARID5B, ARL16, ARL4D, ASB13, ASNS, ASRGL1, ASS1, ATAD3A, ATG10, ATP5MC1, ATP6V0A1, ATP6V0A2, ATP6V0B, ATP8A1, ATRX, ATXN1, AURKA, AUTS2, AZI2, BABAM1, BAG4, BAG5, BCAR1, BCL2A1, BCO2, BEX1, BEX2, BICDL2, BIRC3, BLM, BLTP1, BMAL1, BMP2, BSG, BTBD3, BTRC, C1GALT1, C1QC, C1QTNF1, C1orf159, C5, C9orf40, CA1, CAB39, CABLES1, CACNB3, CACNG5, CACNG7, CALCOCO1, CALM1, CALML4, CAPN3, CARD9, CASC3, CASP1, CASP3, CASS4, CAVIN1, CBLB, CBR1, CBX1, CC2D2A, CCDC102A, CCDC28B, CCDC85B, CCL18, CCL28, CCN2, CCN5, CCNB2, CCRL2, CCT4, CD302, CD4, CD53, CD9, CDC20, CDC25C, CDC42EP1, CDC42EP3, CDH1, CDH17, CDIP1, CDK1, CDK6, CDKN1A, CDYL, CEACAM3, CEBPG, CELSR3, CENPM, CENPP, CEP55, CFAP184, CFH, CHAF1A, CHD8, CHI3L1, CHMP2A, CHN1, CHRNB1, CHST5, CIRBP, CISD1, CKS2, CLDN10, CLDN7, CLEC16A, CLIP1, CLP1, CLRN1, CLSTN2, CLU, CNOT2, CNOT8, COCH, COL3A1, COL5A2, COL6A1, COX7B2, CP, CPE, CPED1, CRACR2B, CREG1, CSAD, CSF3, CSNK1E, CST7, CSTA, CSTB, CSTPP1, CTAGE9, CTBS, CTDSPL, CTLA4, CTPS2, CTSF, CTSW, CUL3, CXCL1, CXCL12, CXCL6, CYB5A, CYBB, CYGB, CYP1A2, CYP1B1, DBF4, DCLK1, DCTN6, DDIT3, DDOST, DDX39A, DENND5A, DHCR24, DIAPH3, DIPK1A, DLGAP5, DMC1, DMTF1, DNAJA1, DNAJB11, DNAJC18, DNAJC2, DNAJC7, DOK1, DOP1A, DPAGT1, DPT, DRC5, DSC2, DSCAML1, E2F1, ECHDC2, EDNRB, EEF1D, EGR1, EIF2A, EIF2S2, EIF4B, ELOVL6, EMILIN2, EMP1, EMP2, ENKD1, ENO1, ENTPD5, EPB41L1, EPHA3, EPHA4, EPHA7, EPOP, ERBB2, ERCC6L, ETV4, EXOSC10, FABP5, FAM169A, FAM43A, FASTKD2, FBXO33, FBXO9, FDPS, FGF4, FGF6, FGFBP1, FGFR1, FHL2, FKBP1B, FLT3, FMN1, FMO1, FNDC3B, FOS, FOXA1, FOXG1, FOXM1, FPGT, FRMD6, FRYL, FST, FUT4, FUT8, FXYD3, FZD4, G0S2, GALK2, GALNT2, GALNT6, GANAB, GAS6, GATA6, GCAT, GCH1, GCLM, GDI1, GGCT, GLB1, GLRX, GNA13, GNAI1, GNAQ, GNG13, GNG2, GNG5, GNG8, GOSR2, GPAM, GPAT4, GPM6B, GPT, GRAMD1C, GRB2, GRID2, GRIN3B, GSN, GSX2, GTF2I, GTF3C3, GUCA1A, GUCA2A, GULP1, GUSB, H2AC18, H2AC6, H2BC5, H3C12, H4C8, HASPIN, HAVCR2, HBD, HCRTR1, HDGF, HEBP2, HEXB, HGS, HINT1, HIPK2, HLA-DQB1, HLA-G, HMGB3, HNF4G, HNMT, HNRNPA2B1, HNRNPR, HNRNPU, HOOK1, HOXB5, HP1BP3, HPS1, HPX, HRK, HSD11B1, HSD17B6, HSP90AB1, HSPA1L, HSPG2, ICAM3, ID4, IDO1, IFI6, IFITM1, IFT54, IGF2BP2, IGFBP3, IGFBPL1, IGSF6, IL18RAP, IL1RAP, IL2, IL34, IL4R, IL7R, ILF2, IMMT, IMPA1, IMPACT, INPPL1, IPCEF1, IPMK, IPO5, IRF2, IRS4, ITGB1, ITGB3BP, ITGBL1, ITIH6, ITK, ITM2B, ITPK1, ITSN2, JAK2, JAM3, JCAD, JMJD1C, KAT7, KCNA3, KCNAB1, KCNF1, KCNS2, KCTD14, KCTD2, KDELR2, KIAA0319L, KIAA2013, KIF2B, KIF5B, KIF5C, KIF9, KL, KLF6, KPNA2, KRT6A, KRT6B, KRT7, KRT85, LACC1, LARP1, LGALS3, LGALS8, LGR5, LHX9, LIF, LIMK2, LPL, LSS, LY6E, LY9, MACROD1, MAF, MAFB, MAFF, MAK16, MAL, MAN2A2, MANEAL, MAP2K2, MAP2K6, MAP7, MAPK1, MAPK3, MARCKS, MARCKSL1, MASP2, MAST4, MBLAC2, MCCC1, MCL1, MCM10, MCM4, MCM5, MCM7, MCM8, MCTP2, MED15, MED17, MEF2A, METTL13, METTL26, MFAP2, MGA, MGST2, MID1, MIF, MKNK2, MLLT10, MMRN2, MORC4, MRE11, MRM2, MRPL12, MRPL13, MRPL18, MSH2, MSX2, MT2A, MTX1, MUC4, MUCL1, MUTYH, MXRA5, MYB, MYBL1, MYL11, MYO7A, NAGLU, NAP1L1, NATD1, NCDN, NCOA7, NCR3, NDP, NDRG1, NDUFA7, NDUFAB1, NDUFB6, NDUFB7, NDUFB8, NES, NFAT5, NFATC2IP, NFE2L1, NHLH2, NIBAN2, NINJ2, NKX2-3, NME3, NMRK1, NOX4, NPTX1, NRAS, NTN3, NUCB1, NUDT21, NUMA1, NUP155, NUP50, NUSAP1, NUTF2, ODC1, OGN, OLFM1, OPRD1, OR10H3, OR1L8, OR4C16, OR6B1, OSBPL1A, P2RY14, PABPN1, PAFAH1B3, PAK1IP1, PAX5, PBX1, PCDH9, PCDHB9, PCLO, PCMTD1, PCP4, PDCD10, PDCD4, PDE3B, PDE4B, PDE4DIP, PDGFB, PDK4, PDLIM1, PDLIM5, PDSS1, PEG10, PEG3, PENK, PER1, PFDN4, PFKFB4, PGGT1B, PHKA1, PHKG1, PHLDA1, PHLDA2, PHOX2A, PI4KA, PIGA, PIK3CB, PIK3CD, PILRB, PIM1, PIP4K2B, PITPNB, PKMYT1, PKN2, PLAC8, PLAC9, PLCD3, PLCG1, PLEC, PLLP, PLPP1, PLSCR1, PLTP, PLXDC1, PMEPA1, PMP22, PNN, PNO1, PNP, PODN, POLB, POLR3B, POU2F2, POU4F2, PPP1R14C, PPP1R1A, PPP3CB, PRAG1, PRIM1, PRKAB1, PRKACG, PRKAR2B, PRKCB, PRKD3, PRLR, PRMT1, PRR15L, PRRG4, PSMA6, PSMA7, PSMB2, PSMB6, PSMB7, PSMC3IP, PSMD11, PSMD7, PSMD9, PTBP1, PTCRA, PTGS1, PTGS2, PTPRB, PTPRD, PURB, PYCR1, PYGB, RAB11FIP2, RAB20, RAB22A, RAB4B, RABGEF1, RACGAP1, RANBP2, RAP1A, RAPGEF4, RASA4, RASSF1, RAX, RBM47, RBMXL1, RBP1, RBP3, RCAN1, RDX, RFC3, RFC4, RFX3, RGS1, RHOG, RHOH, RITA1, RMI2, RNASE4, RNF138, RNFT2, RPL10A, RPL9, RPLP0, RPLP1, RPS20, RPS23, RPS27A, RPS6KA3, RRAGC, RRN3, RUNX3, S100A4, SACM1L, SAR1A, SDCBP, SEC11A, SEC24B, SEL1L3, SELENOK, SEZ6L2, SFI1, SFN, SFRP1, SGK1, SGSM3, SH3BGRL, SH3BP1, SH3BP2, SHC4, SHISA2, SIM2, SIPA1L2, SLC12A7, SLC14A1, SLC16A1, SLC25A5, SLC2A2, SLC38A2, SLC38A7, SLC44A1, SLC4A11, SLC4A5, SLC5A6, SLC7A8, SLMAP, SLX4, SMARCE1, SMC3, SMIM2, SMPD4, SMTN, SNAPC2, SNCA, SNN, SNRNP200, SNRNP40, SNRPB, SNX10, SOCS3, SPA17, SPAG1, SPATA33, SPI1, SPIRE2, SPPL3, SPRR4, SPTLC1, SQSTM1, SRC, SRD5A1, SREBF1, SRGN, SRSF4, SST, ST3GAL4, ST3GAL5, ST6GALNAC4, STEAP1, STK33, STK39, STRAP, STRN4, STXBP3, SUB1, SULT1B1, SULT2B1, SUMO1, SYNE2, SYTL3, SYTL5, SYVN1, TAB2, TAF1, TAF13, TAF7, TARBP2, TBC1D31, TCOF1, TESK1, TFAP2C, TFRC, TGFB1, TGFBI, THADA, TIMM10, TIMP3, TIPARP, TLCD4, TM2D3, TM4SF1, TMEM107, TMEM119, TMEM131L, TMEM132A, TMEM14A, TMEM158, TMEM256, TMEM37, TMPO, TNC, TNFAIP2, TNFRSF10A, TNFRSF17, TNFRSF18, TNFRSF4, TNFRSF8, TNFSF11, TNNC1, TOPBP1, TOR4A, TP53BP2, TPSAB1, TPX2, TRAF2, TRAF6, TRAP1, TRIM23, TRIM24, TRIM39, TRIM47, TRPM7, TSC2, TSC22D1, TSN, TSPAN5, TSPYL5, TTBK2, TTN, TUBB2B, TXN, UBE2N, UBE2QL1, UBQLN2, UGCG, UGDH, UPF1, USF1, USP1, USP36, USPL1, UTP18, UTP20, VAMP3, VASN, VCAM1, VDR, VRK3, WDR33, WDR83, WDR90, WDR91, WFDC1, WFDC2, WIPF1, WNT5A, WNT5B, WNT8B, WT1, XPO7, YBX3, YIPF1, YWHAZ, ZBTB20, ZBTB7A, ZC3H13, ZFHX3, ZFP36L2, ZGPAT, ZNF133, ZNF182, ZNF202, ZNF286A, ZNF304, ZNF35, ZNF365, ZNF57, ZNF583, ZNHIT6
